Source: Rummagene, which extracts columns of genes from supplementary tables. Genes are given as human symbols even where the study used another organism, and not in the table's order.

Genes (6): CD34 CD48 IL7R KIT PTPRC SLAMF1
Column: ADVS-13-e12663-s001.docx-16-Immune_panel_3

Paper: PMC12822434
